Gene lists read by software from the paper's tables and supplementary files (Rummagene). Names were converted to human gene symbols, whatever the organism studied; row order is not kept.

Genes (17): ACTA1, ACTB, ACTN1, CFP, F11, F5, FCN2, FERMT3, FLNA, FTH1, FTL, GP1BB, ITGB3, MMRN1, TLN1, TUBB, VCL
Column: fonc-10-01113.nxml--Gene_name
Caption: the 110 DEPs, 64 proteins were upregulated (Table 1), while 46 proteins were downregulated (**Table 2**)  The downregulated DEPs between mGC patients group and healthy controls groupIGHV3-48IGLV2-18IGLV4-60IGLV4-3IGLV5-45IGHV4-30-2IGLV1-36ARPC5WDR1IGLV3-1IGLV3-27ITGB1LDHBIGHV3-30-3IGLL1IGFBP3ITGA6BTDTUBA4AHBG1CAP1TUBA1CTTYH3

Genes (13): ARPC5, BTD, CAP1, HBG1, IGFBP3, IGLL1, ITGA6, ITGB1, LDHB, TTYH3, TUBA1C, TUBA4A, WDR1
Column: fonc-10-01113.nxml--Gene_name_1

Paper: PMC7367030
